Paper: PMC10547706 (part 2 of 2)
Gene lists read by software from the paper's tables and supplementary files (Rummagene). Names were converted to human gene symbols, whatever the organism studied; row order is not kept.

Column: 41467_2023_41799_MOESM5_ESM.xlsx-1968_Mouse_uORF_mRNAs-Unnamed_5
Caption: Several studies have surveyed uORFs at a transcriptome-wide level using ribosome profiling (Ribo-seq)14,**2**  Supplementary Data 2
Genes (1863): A4GALT AAK1 ABCA1 ABCA3 ABCA6 ABCB6 ABCB8 ABCD2 ABHD13 ABHD14A ABHD4 ABI2 ABL1 ABL2 ABLIM3 ABTB2 ACACB ACADSB ACAP2 ACAP3 ACBD5 ACP6 ACSL5 ACTC1 ACVR1 ADAM9 ADAMTS1 ADAMTS5 ADAMTS9 ADAMTSL4 ADARB1 ADCK1 ADCY5 ADCY6 ADCY7 ADCY8 ADCY9 ADGRA3 ADGRF5 ADGRL2 ADORA1 ADORA2A ADRA1A ADRA1B ADRA1D AFF4 AFTPH AGGF1 AGPAT1 AGPAT3 AGPAT5 AHCTF1 AHDC1 AIFM1 AIP AJUBA AK2 AKAP1 AKAP10 AKAP9 AKT1 AKT2 AKTIP ALDH4A1 ALDH9A1 ALG9 ALKBH5 ALPK2 ALS2CL AMBRA1 AMER1 AMMECR1L AMZ2 ANAPC1 ANAPC13 ANGEL2 ANGPT1 ANK2 ANKRA2 ANKRD11 ANKRD13C ANKRD40 ANP32B AP1AR AP4S1 APBA3 APBB2 APC APLNR APOBEC1 APOO AREL1 ARHGAP10 ARHGAP12 ARHGAP20 ARHGAP29 ARHGAP31 ARHGAP32 ARHGAP35 ARHGAP42 ARHGAP5 ARHGDIA ARHGEF11 ARHGEF12 ARHGEF15 ARHGEF17 ARHGEF7 ARL2BP ARL4C ARL5A ARL6 ARMC1 ARMC5 ARMCX1 ARMCX2 ARMCX4 ARMCX5 ARRDC3 ARSK ART3 ART4 ASB14 ASB2 ASB7 ASB8 ASF1A ATF1 ATF2 ATG13 ATG2B ATG4C ATG9A ATOH8 ATOSB ATP11A ATP2B1 ATP2B4 ATP5PF ATP6V1H ATPAF2 ATRNL1 ATRX ATXN1 ATXN1L ATXN7L3 AURKAIP1 AZI2 AZIN1 B3GALT2 B4GALT3 B4GALT6 BACE1 BAD BAG3 BAG5 BAG6 BAK1 BAMBI BAZ2A BBS9 BCHE BCKDK BCL2 BCL2L1 BCL2L2 BCL9L BCLAF1 BCOR BDP1 BECN1 BET1 BFAR BIRC2 BIVM BLCAP BLTP3A BLTP3B BMI1 BMP4 BMP6 BMPR1A BMPR2 BOC BPGM BPNT2 BPTF BRD2 BRD3 BRWD3 BSCL2 BTAF1 BTBD3 BTBD7 BUD31 BYSL C12orf57 C1D C1QC C1QTNF12 C1QTNF6 C1QTNF7 C2CD5 C3AR1 C8G CAB39L CABIN1 CABLES1 CACNA1C CACNA1G CACNA2D1 CALCRL CAMSAP1 CAMSAP2 CANT1 CARF CASKIN2 CAV3 CBX5 CC2D2A CCAR1 CCDC141 CCDC159 CCDC186 CCDC28A CCDC61 CCDC80 CCDC85A CCDC88A CCDC9 CCDC90B CCDC91 CCN4 CCN5 CCND3 CCNDBP1 CCNG2 CCNK CCNYL1 CCSER2 CCT5 CCT7 CD151 CD36 CDC123 CDC14A CDC27 CDC42BPB CDC42EP4 CDC42SE2 CDH11 CDH13 CDIPT CDK16 CDK19 CDK4 CDKAL1 CDKN2C CDON CDPF1 CDR2L CDS2 CEMIP2 CENPQ CEP104 CEP19 CEP192 CEP350 CEP63 CEP76 CEP83 CERT1 CFLAR CGGBP1 CHCHD7 CHD1 CHD4 CHFR CHIC2 CHPF2 CHRM2 CHST12 CHSY1 CIART CILK1 CILP CIZ1 CLASP1 CLCN3 CLCN4 CLDN12 CLDND1 CLEC14A CLEC16A CLIP1 CLN8 CLPB CLPTM1L CMKLR1 CNBP CNEP1R1 CNOT4 CNOT6 CNOT7 CNOT8 CNOT9 CNPPD1 CNST COASY COBL COL18A1 COL4A2 COL4A5 COLEC11 COPS5 CORO6 COX10 CP CPED1 CPSF2 CPSF3 CPT1B CPTP CR1L CRADD CREB3 CREB3L2 CREBRF CRIP2 CRKL CRLS1 CRYAB CSDE1 CSF1 CSGALNACT1 CSK CSNK1G2 CSNK1G3 CSRP3 CTBP2 CTCF CTDNEP1 CTDSP1 CTPS1 CTTN CUEDC1 CWC27 CXCL14 CXXC1 CYB561A3 CYLD CYP39A1 CYYR1 DAAM1 DAB2 DAB2IP DAG1 DAPK1 DARS2 DCAF1 DCAF11 DCAF6 DCAF8 DCAKD DCHS1 DCN DCUN1D3 DDR1 DDR2 DDX23 DDX46 DDX5 DEDD DENND2B DENND4A DENND4C DENND5A DENR DGAT2 DGCR8 DHCR7 DHRS1 DHRS3 DHRS7C DHX29 DHX32 DHX34 DHX38 DHX9 DIAPH1 DICER1 DIDO1 DIP2B DIPK1B DKC1 DLC1 DLG1 DLGAP4 DMAC2L DMPK DMTF1 DMXL1 DNAJB2 DNAJB4 DNAJC10 DNAJC13 DNAJC2 DNAJC27 DNAJC28 DNAL4 DNASE1L1 DNLZ DOT1L DPH5 DPP8 DPP9 DR1 DRAM2 DROSHA DSEL DTNA DTX3 DTX3L DUSP16 DUSP18 DUSP6 DUSP8 DVL1 DXO DYRK1A DYRK2 DYSF EBAG9 EBF2 EBP ECD ECSIT EDEM2 EDEM3 EDNRB EEF1B2 EEIG2 EEPD1 EFCAB14 EFNB2 EFNB3 EFR3A EGLN2 EHBP1L1 EIF1AD EIF2D EIF2S1 EIF3C EIF4E EIF4E2 EIF4G1 EIF4G2 EIF5A EIF5B EIPR1 ELF1 ELF2 ELK3 ELK4 ELL2 ELMOD3 ELOVL1 EMC4 EMG1 EMILIN1 EML6 EMSY ENHO ENO3 ENOX2 ENPP4 ENTPD7 EP300 EPB41L2 EPC1 EPN1 EPN2 EPN3 ERAP1 ERBIN ERGIC2 ESRRA ESRRB ESRRG ETFBKMT ETFRF1 EVA1B EVI5L EVL EXD2 EXO5 EXOC5 EXT1 EXTL1 EXTL2 EXTL3 EZH1 FAM110B FAM120A FAM131A FAM135A FAM13B FAM174A FAM193B FAM204A FAM20B FAM20C FAM222B FAM229B FAM3A FAM43A FAM53A FAM53B FAM78A FANCE FARS2 FASTK FASTKD2 FASTKD4 FBF1 FBH1 FBLIM1 FBLN2 FBLN5 FBRSL1 FBXL15 FBXL3 FBXL8 FBXO40 FBXO42 FBXO45 FBXO8 FEM1B FEM1C FGF1 FGF16 FGFR1 FGFR1OP2 FGFRL1 FHL2 FIBIN FICD FIGN FILIP1L FKBP5 FKRP FLAD1 FLCN FLI1 FLRT2 FMO2 FNDC3A FNIP1 FOXJ2 FOXN3 FOXO3 FOXP1 FOXP2 FRMD6 FRY FRYL FRZB FSD2 FTSJ1 FTSJ3 FUBP1 FURIN FUT8 FUZ FYCO1 FYN FZD1 FZD4 FZD5 FZD9 G2E3 GAB1 GABARAPL1 GAK GALNT1 GALNT11 GALNT15 GALNT17 GALNT18 GALT GAPVD1 GAR1 GAREM1 GAS1 GAS2L1 GAS6 GASK1B GATA2 GATA4 GATAD2A GBA1 GBF1 GCNT1 GDPD5 GFOD1 GFOD2 GGA1 GGNBP2 GGPS1 GGTA1 GHITM GHR GIMAP1 GJC1 GLIS2 GMCL1 GMPPA GNA12 GNB1 GNPTAB GOLGA1 GOLGA3 GOLGA4 GOLIM4 GOLPH3 GPAT4 GPATCH11 GPATCH4 GPBP1 GPBP1L1 GPR153 GPR155 GPR22 GPR4 GPRASP1 GPRASP3 GPRC5C GPT2 GSG1L GSK3B GTF2H1 GTF2H4 GUCD1 GUK1 H1-0 HABP4 HACL2 HAGHL HAND2 HCFC1 HCFC1R1 HDAC4 HDGFL3 HDHD3 HDLBP HEATR1 HEATR3 HEATR5A HECA HECTD1 HERPUD2 HEXIM1 HIGD1A HIGD1B HIKESHI HIPK1 HIPK2 HIPK3 HIVEP2 HIVEP3 HJV HLF HMBOX1 HMGXB4 HNRNPF HNRNPL HOMER1 HPS4 HR HS3ST1 HS3ST5 HSD17B11 HSDL2 HSF1 HSPB8 HSPBP1 HSPD1 HTRA3 HUWE1 HYAL2 HYCC1 IBTK ICA1 IFI35 IFIT2 IFNAR2 IFNGR2 IFRD1 IFRD2 IFT20 IFT27 IGFBP4 IGSF3 IKZF5 IL15 IL15RA IL34 IL6ST IMMP1L ING1 INO80 INPP4A INPP5A INPP5E INPPL1 INSIG2 INSR INTS13 INTS14 INTS3 INTS7 IPO13 IPO7 IPO8 IRF2BPL IRS1 IRX2 IRX3 IRX4 ISLR ITCH ITGA1 ITGB5 ITGB6 ITPKB ITPR1 ITPRIPL1 ITPRIPL2 ITSN1 IVNS1ABP JAG1 JMJD4 JMY JOSD1 JOSD2 JPH2 JTB KANSL2 KAT2B KAT6A KAT6B KATNBL1 KBTBD12 KBTBD2 KCNA4 KCNB1 KCNJ11 KCNJ12 KCNJ2 KCNJ3 KCNJ5 KCNJ8 KCNN2 KCTD13 KCTD3 KDM2A KDM5A KDM5C KDM5D KEAP1 KIDINS220 KIF1B KIF1C KIF2A KLC1 KLC2 KLF13 KLF4 KLF9 KLHDC3 KLHDC8A KLHDC8B KLHL15 KLHL2 KLHL22 KLHL23 KLHL24 KLHL30 KLHL31 KLHL36 KLHL9 KMT2C KMT5B KYAT1 LAMA4 LAMB3 LAMTOR3 LARGE1 LARP4B LARP7 LARS2 LATS1 LDAF1 LDB1 LDB2 LDLR LDLRAD4 LGALS8 LGR4 LIAS LIG4 LIMD1 LIN54 LMAN2 LMBR1 LMOD2 LMTK2 LOXL1 LRATD2 LRFN4 LRIG1 LRP11 LRP3 LRP6 LRRC17 LRRC28 LRRC32 LRRC39 LRRC3B LRRC49 LRRC61 LRRC8C LRRC8D LRRFIP2 LSM1 LSM14A LSMEM1 LUC7L3 LUZP1 LY6E LYNX1 LYSMD3 LZIC LZTR1 MAF1 MAGED1 MAGI1 MAML3 MAN1A2 MAN2A2 MAP1A MAP2K3 MAP2K5 MAP3K11 MAP3K3 MAP4K5 MAP7D1 MAPDA MAPK10 MAPK4 MAPK6 MAPKAP1 MAPKAPK3 MARK2 MARK3 MARVELD1 MATN2 MAVS MB MBD5 MBNL1 MBNL2 MBOAT7 MBTPS1 MCFD2 MCM3AP MCM9 MCOLN1 MCRS1 MED1 MED13 MED24 MEF2C MEGF8 MEGF9 MEIS1 MEOX1 MEOX2 MEPCE METRNL METTL13 METTL16 METTL18 METTL3 METTL6 METTL9 MFHAS1 MFN1 MFN2 MFNG MFSD6 MGAT1 MGAT2 MGAT5 MGLL MGME1 MIB1 MIB2 MICU1 MID1IP1 MIDEAS MIDN MIEF1 MIER1 MIF4GD MIGA1 MIGA2 MIIP MINDY1 MINDY2 MINK1 MIS12 MIX23 MKKS MKNK1 MLEC MLLT10 MLLT11 MMGT1 MMP15 MN1 MOCS2 MON1A MORF4L2 MORN4 MOSPD3 MPHOSPH9 MPPED2 MRAP MRPL30 MRPL36 MRPL4 MRPL42 MRPL48 MRPL55 MRRF MRTFA MSL1 MSL2 MTF1 MTFR1L MTG2 MTIF2 MTMR14 MTMR9 MTO1 MTRF1 MTRR MTSS1 MTSS2 MUS81 MUSTN1 MYADML2 MYCBP2 MYH10 MYH6 MYH7 MYL12A MYLK3 MYNN MYO10 MYO1E MYO9A MYOCD MYOT MYOZ2 MYPN NABP1 NADK NARS1 NARS2 NAT10 NBEAL1 NBR1 NCAPD3 NCDN NCOA1 NCOA2 NCOA3 NCOR1 NCOR2 NDE1 NDEL1 NDNF NDUFAF1 NDUFAF8 NDUFB11 NDUFB3 NDUFC2 NDUFS8 NDUFV1 NECTIN1 NEDD9 NEK1 NEK9 NEMP1 NF2 NFE2L1 NFIA NFIB NFIL3 NHP2 NHSL1 NIBAN2 NICN1 NIM1K NIN NIPA2 NIPAL3 NIPBL NKIRAS1 NKX2-5 NLK NME6 NMNAT3 NOCT NOD1 NPR1 NR1D1 NR1D2 NR1H3 NR2F6 NR3C1 NR4A3 NRDC NRIP1 NRP2 NRTN NSD2 NSD3 NSMF NSUN3 NTMT1 NTN1 NTN4 NUAK1 NUDT3 NUDT4 NUDT5 NUP62 NXPE4 OAF OARD1 OCIAD1 ODC1 OGDH OLFM1 OLFML2B OPHN1 ORAI3 ORMDL2 OSBPL11 OSBPL3 OSBPL6 OSBPL8 OSGEPL1 OTUD4 OTUD7B OXNAD1 P2RY1 P2RY2 P2RY6 PACSIN3 PAFAH1B1 PAICS PAK4 PAK6 PALLD PALMD PALS1 PAM PANK1 PAPOLA PAQR4 PARK7 PARP3 PARP9 PBRM1 PBXIP1 PCDH18 PCDH19 PCDH7 PCED1A PCGF3 PCGF5 PCID2 PCIF1 PCM1 PCMTD2 PCNX1 PCNX3 PCNX4 PCYT1A PDE12 PDE8A PDGFA PDGFB PDGFC PDGFRA PDPK1 PDPR PDS5B PDSS2 PDZD8 PEAK1 PEG3 PELI1 PER1 PER3 PERM1 PEX16 PEX2 PGAP2 PGAP4 PGF PGM2L1 PHETA1 PHF12 PHF20L1 PHF3 PHF7 PHKA2 PHKB PHLPP1 PHOSPHO2 PHYHIP PI4KB PIEZO1 PIGC PIGO PIGV PIK3C2A PIK3R1 PIK3R2 PIP5K1A PIP5K1B PIRT PITPNC1 PITPNM1 PITPNM2 PKD2 PKDCC PKIG PKN2 PKNOX1 PLAAT3 PLCB1 PLD3 PLEKHA2 PLEKHA3 PLEKHG2 PLEKHM3 PLOD3 PLPP7 PLSCR3 PLSCR4 PLTP PLXNA1 PLXNB1 PLXNB2 PMEPA1 PNKP PNPLA8 PNRC1 PODN POFUT3 POLR1A POLR1D POLR3D POMGNT1 POMK POPDC2 PPARD PPCDC PPFIBP1 PPFIBP2 PPIL3 PPIP5K2 PPM1A PPM1B PPM1L PPP1R12B PPP1R14B PPP1R14C PPP1R15A PPP1R15B PPP1R16A PPP1R37 PPP1R3B PPP1R9B PPP2R5A PPP2R5B PPP2R5E PPP3CB PPP4R3A PPP4R3B PPP6R3 PPTC7 PRDM4 PRDX5 PREB PRELID1 PREPL PREX2 PRICKLE1 PRKAG2 PRKAR1A PRKCE PRKCH PRKD3 PRKN PRKX PRMT7 PROSER2 PROX1 PRR13 PSKH1 PSMA4 PSMB10 PSMD12 PSMD13 PSME3IP1 PSPC1 PSPH PTEN PTER PTGFR PTGR2 PTH1R PTK2 PTP4A2 PTPA PTPN1 PTPN14 PTPN21 PTPN4 PTPN9 PTPRA PTPRF PTPRG PTPRK PTPRS PWWP3B PXMP2 PXYLP1 QRICH1 R3HDM1 R3HDM2 RAB11FIP3 RAB22A RAB23 RAB29 RAB9A RABEP1 RABL6 RAD23B RAD50 RAD51D RAF1 RAI1 RAI2 RALB RALBP1 RAP2B RARA RARB RARG RASGRP3 RASL10B RB1CC1 RBBP6 RBCK1 RBL2 RBM10 RBM15 RBM17 RBM18 RBM19 RBMS2 RBSN RC3H1 RC3H2 RCC1L RCHY1 RCOR1 REST RET REV3L REXO1 RFESD RFTN1 RFX5 RFXANK RGMA RGMB RHBDD3 RHBDF2 RHEB RHOB RHOBTB1 RHOBTB2 RHOJ RHOQ RILPL2 RING1 RITA1 RMI1 RMND1 RMND5A RMND5B RNASEH1 RNASEL RNF103 RNF11 RNF111 RNF14 RNF144B RNF145 RNF146 RNF152 RNF157 RNF167 RNF19A RNF20 RNF214 RNF216 RNF31 RNF38 RNF41 RNF44 RNF6 RNLS RNMT ROCK2 RPAP1 RPL30 RPL34 RPP14 RPTOR RREB1 RSPRY1 RSRP1 RTL3 RTL6 RTN4IP1 RTN4RL1 RTP4 RUBCN RUVBL2 RXRB RXRG RYK S100A16 S100A6 S1PR1 S1PR3 SACS SAMD4A SAMD5 SAMM50 SASH1 SATB1 SAV1 SBF1 SBK2 SC5D SCAF1 SCAF11 SCAF8 SCAP SCARA5 SCD5 SCMH1 SCN1B SCN5A SCX SCYL2 SDF4 SDHB SEC14L1 SEC16A SEC24C SECISBP2L SEMA3B SEMA3F SEMA4D SEMA5A SEMA6A SEMA6D SENP1 SENP6 SERTAD1 SERTAD2 SERTAD4 SESN1 SETBP1 SETD5 SETDB2 SF3A2 SF3B3 SFSWAP SGCA SGCD SGMS1 SGSM2 SH2B1 SH2B3 SH3BGR SH3BP4 SH3BP5L SH3RF2 SHARPIN SHB SHISA3 SHOC2 SIPA1L1 SIPA1L2 SKIC3 SKIC8 SKIL SLAIN2 SLC11A2 SLC16A14 SLC16A3 SLC1A5 SLC20A1 SLC20A2 SLC25A16 SLC25A26 SLC25A34 SLC25A39 SLC25A4 SLC25A44 SLC26A2 SLC27A1 SLC30A1 SLC30A5 SLC33A1 SLC35A2 SLC35A4 SLC35A5 SLC35C1 SLC35E2B SLC35F5 SLC35H1 SLC37A1 SLC37A3 SLC37A4 SLC38A1 SLC38A10 SLC38A3 SLC39A10 SLC39A7 SLC39A9 SLC40A1 SLC41A1 SLC44A1 SLC45A3 SLC45A4 SLC46A3 SLC4A2 SLC5A6 SLC66A2 SLC6A8 SLC71A1 SLC7A1 SLC9A1 SLC9D1 SLCO2B1 SLCO5A1 SLIT2 SLIT3 SLMAP SMAD4 SMAD5 SMAD6 SMARCA2 SMARCAL1 SMCR8 SMG5 SMIM11 SMIM13 SMIM15 SMIM5 SMIM8 SMPX SMURF2 SNAPC4 SNN SNRK SNRPD2 SNX10 SNX13 SNX17 SNX19 SOBP SOCS4 SOCS5 SOCS6 SOD2 SORBS1 SORBS2 SOS1 SOX12 SOX4 SPATA13 SPATS2 SPEN SPHK2 SPI1 SPNS1 SPOP SPPL3 SPRED1 SPRED2 SPRY1 SPRY4 SPSB1 SPSB4 SQOR SREBF2 SRF SRPX2 SRR SRSF5 SSBP1 SSBP3 SSBP4 SSH2 SSR4 ST13 ST3GAL2 ST3GAL3 ST3GAL6 ST6GAL1 ST6GALNAC4 STAG1 STARD7 STARD8 STAT5A STAT6 STAU2 STK11 STK24 STK25 STON1 STOX2 STRN3 STT3B STUB1 STX4 SUGP2 SULF1 SULF2 SVIL SYK SYMPK SYNJ2BP-COX16 SYS1 SYT7 TAF2 TAF3 TAF5L TAOK3 TAPBP TASOR2 TASP1 TBCCD1 TBCEL TBPL1 TBX3 TBX5 TCF12 TCF3 TCF4 TEK TESK1 TESK2 TEX2 TEX30 TFB2M TFDP2 TFE3 TFPI TFPT TGFB2 TGFB3 TGFBR3 THAP1 THBS2 THNSL1 THRB THTPA TIA1 TIAM1 TIE1 TIGD2 TIMM10 TIMM21 TIMM9 TINF2 TIRAP TJP1 TLE1 TLE3 TLE4 TLK1 TLNRD1 TLR2 TLR3 TLR4 TM4SF1 TM9SF1 TMCC1 TMEM100 TMEM115 TMEM129 TMEM132A TMEM138 TMEM140 TMEM165 TMEM168 TMEM170B TMEM175 TMEM177 TMEM184C TMEM185B TMEM204 TMEM205 TMEM218 TMEM268 TMEM39A TMEM50A TMEM50B TMEM59 TMEM63B TMEM64 TMEM65 TMEM68 TMEM69 TMEM71 TMOD4 TMTC3 TNC TNFAIP1 TNFRSF14 TNFRSF1A TNFRSF21 TNIP1 TNNI3 TNPO3 TNRC18 TNRC6A TNRC6C TOB2 TOMM40L TOP3A TOP3B TOPORS TOR1AIP1 TOR1AIP2 TPCN1 TPM1 TPST1 TRAF7 TRAK1 TRAK2 TRAM1 TRAPPC13 TRAPPC4 TRIL TRIM26 TRIM28 TRIM32 TRIM37 TRIM41 TRIM8 TRIO TRIP11 TRMT1 TRMT10C TRMT112 TRMT61A TRPT1 TSC1 TSC22D1 TSC22D2 TSC22D4 TSEN34 TSHZ1 TSLIG1 TSPAN12 TSPAN9 TSSC4 TTBK2 TTC23 TTC28 TTC9C TTI1 TTLL1 TTLL11 TTLL4 TTLL5 TTN TUBG2 TUBGCP4 TULP4 TUSC2 TUT4 TUT7 TWNK TYK2 UBAP1 UBE2B UBE2E3 UBE2F UBE2J2 UBE2K UBE2QL1 UBE3A UBE4A UBIAD1 UBL3 UBL7 UBN1 UBN2 UBOX5 UBR5 UBTD1 UCP2 UCP3 ULK1 ULK2 UNC13B UQCC3 URGCP URI1 UROS USF1 USP1 USP10 USP16 USP2 USP20 USP21 USP24 USP32 USP40 USP46 USP47 USP53 USP54 USP8 USP9X UTP20 UTY VAC14 VAMP8 VARS2 VASH1 VASP VAV2 VCP VDAC1 VGLL4 VPS13B VPS13D VPS26A VPS50 VTI1B VWA7 WAC WAPL WASF2 WASHC3 WBP1 WBP11 WBP4 WDFY3 WDR12 WDR13 WDR24 WDR33 WDR35 WDR37 WDR45 WDTC1 WHAMM WNK1 WNK2 WNT5A WRAP53 WRNIP1 WSB2 WSCD1 WWP1 XIAP XPO6 XPOT YAP1 YEATS4 YIF1A YIPF2 YY2 ZBTB14 ZBTB17 ZBTB20 ZBTB21 ZBTB22 ZBTB38 ZBTB4 ZBTB44 ZC3H10 ZC3H15 ZC3H6 ZC3H7B ZCCHC14 ZDHHC14 ZDHHC16 ZDHHC21 ZDHHC3 ZDHHC4 ZDHHC5 ZDHHC6 ZDHHC7 ZDHHC9 ZEB2 ZFAND2A ZFHX2 ZFHX3 ZFP30 ZFP62 ZFP64 ZFTRAF1 ZFYVE1 ZFYVE26 ZFYVE9 ZHX3 ZKSCAN1 ZKSCAN5 ZKSCAN7 ZMIZ2 ZMYM5 ZMYND11 ZNF106 ZNF148 ZNF260 ZNF394 ZNF445 ZNRF1 ZSCAN21 ZSCAN29 ZSWIM1 ZZZ3

Column: 41467_2023_41799_MOESM14_ESM.xlsx-Figure_S2i-Unnamed_1; 41467_2023_41799_MOESM14_ESM.xlsx-Figure_S2j-Unnamed_1
Caption: Source Data
Genes (5): DDX3X DENR DHX29 EIF1 EIF5

Column: 41467_2023_41799_MOESM14_ESM.xlsx-Figure_S3b-Unnamed_1
Caption: Source Data
Genes (6): ALG8 CNKSR2 EHBP1 LRP1B PCSK5 WWOX
